Gene lists read by software from the paper's tables and supplementary files (Rummagene). Names were converted to human gene symbols, whatever the organism studied; row order is not kept.

Genes (17): RPS23 RPS15 RPS21 CENPX DIO3 RPS25 MAB21L3 RPS24 RPS20 UBA7 DIO2 RPS19 RPS16 RPS18 USE1 ACKR2 RPS17
Column: IJN-28-e13064-s001.docx-0-Unnamed_0
Caption: be seen in Table 2. For item regression weights, please see supporting information (Table **S1**)  Table S1 Item regression weights  Click here for additional data file

Paper: PMC9788128
